Source: Rummagene, which extracts columns of genes from supplementary tables. Genes are given as human symbols even where the study used another organism, and not in the table's order.

Genes (35): ABCB6, ARSA, ASAH1, ATP6AP2, ATP6V0D1, CD68, CLN5, CTNS, CTSA, CTSD, DNASE2, DPP7, FLCN, FUCA2, GAA, GBA1, GLMP, GRN, HEXA, HYAL1, IDUA, LAMP1, LAMP2, MCOLN1, MFSD1, NEU1, OSTM1, PSAP, SLC2A6, SLC39A8, SLC66A1, STX3, TECPR1, TPP1, VPS26A
Column: 13046_2023_2938_MOESM1_ESM.docx-0-Genes_symbol
Caption: For this purpose, we conducted a series of transmission electron microscopy (TEM) analyses at **1**  Additional file 1: Supplemental Fig. S1. Kinetic of NBTXR3 nanoparticles endocytosis by various cancer cells. Transmission electronic microscopy (TEM) representative images of NBTXR3 nanoparticles uptake by macropinocytosis and clathrin-mediated endocytosis in CT26.WT (upper panel), HT1080 (middle panel) and 42-MG-BA (lower panel) at 1 h and/or 3 h after addition of 400 µM NBTXR3. Membrane ruffles observed indicate membrane perturbations typical of macropinocytosis. Multivesicular bodies (MVBs) are intracellular endosomal organelles characterized by multiple internal vesicles that are enclosed within a single outer membrane, could be observed for 42-MG-BA and HT1080 cell at 3 h. White arrow: membrane ruffles enclosing a small NP aggregate; black arrow: internalized NBTXR3 nanoparticles cluster in early endosomes; blue arrow: multivesicular bodies. Scale bar, 300 nm. Abbreviations: Cyt, cytoplasm; Nuc, nucleus. Supplemental Fig. S2. Additional cell lines for granularity analysis. Following addition of 400 µM NBTXR3, the evolution of the cellular granularity at the indicated time-points was carried out by flow cytometry for the MDA-MB-231 and THP-1 cells. A Representative flow cytometry analysis of the evolution of the cellular granularity over time. B Kinetic of cellular granularity profile evolution for the MDA-MB-231 (n=3) and THP-1 (n=4) cells. Data of independent experiments are represented as the relative granularity to CTL±SEM. Statistical test: Paired t-test. *, p<0.05. C Baseline granularity of the tested cell lines. Data of independent experiments are represented as the mean granularity (SSC-A)±SEM. D Comparison of granularity profile evolution for tested cell lines. Data of independent experiments are represented as the relative granularity to CTL±SEM. Supplemental Fig. S3. Validation tests for fluorescent labeling of NBTXR3. Validation tests were carried out both on the labeling of NBTXR3 with dextran-tetramethylrhodamine 70kDa (#D1818, upper panel) and 3kDa (#D3308, lower panel). Solutions with 400µM of NBTXR3 or NBTXR3-dextran labeled with a fluorescence marker were placed in µ-Dish petri dishes from Ibidi. To check the stability of NBTXR3-dextran labeling under lysosomal conditions (pH 4), we added 1M hydrochloric acid to the medium. The solutions were then incubated at 37°C for 15 minutes. We also prepared a dextran-only solution by diluting dextran 1:100 (#D1818) or 1:500 (#D3308) in distilled water. The volume of dextran solution used in the petri dishes, both for pure Dextran and the wash dextran (obtained during the final centrifugation step in NBTXR3-dextran preparation), was the same as that for NBTXR3. These solutions were incubated at 37°C for 1 hour. Image acquisition was done with a fluorescent microscope. Supplemental Fig. S4. Representative evolution of LysoTracker signal over time analyzed by fluorescent microscopy for C [...]

Paper: PMC10762921
